Gene lists read by software from the paper's tables and supplementary files (Rummagene). Names were converted to human gene symbols, whatever the organism studied; row order is not kept.

Genes (12): AKT3, EPHX3, GJB2, HOXA9, MEOX2, OLIG3, PON3, RBP1, SERPINE2, TBC1D16, TFAP2B, TWIST1
Column: 12916_2017_851_MOESM1_ESM.xls-S2-Table_S2_Primers_for_pyrosequencing
Caption: used as the discovery cohort (n = 75) were collected at KU Leuven (Table **1**)  Characteristics of patients included in validation cohort II. Table S2. Primers for pyrosequencing. Table S3. Conditions for immunohistochemical stainings. Table S4. Genes with differential hypermethylation in primary tumors compared to nevi. Table S5. Genes with differential hypermethylation in metastases compared to nevi. Table S6. Genes with differential hypermethylation in metastases compared to primary tumors. Table S7. Genes with differential hypomethylation in primary tumors compared to nevi. Table S8. Genes with differential hypomethylation in metastases compared to nevi. Table S9. Genes with differential hypomethylation in metastases compared to primary tumors. Table S10. Differential gene expression results of the comparison between nevi and radial growth phase primary melanoma (GSE12391, 0.05 and fold change > 2). Positive logFC means higher expression in radial growth phase primary melanoma. Table S11. Differential gene expression results of the comparison between nevi and vertical growth phase primary melanoma (GSE12391, 0.05 and fold change > 2). Positive logFC means higher expression in vertical growth phase primary melanoma. Table S12. Differential gene expression results of the comparison between nevi and metastases (GSE12391, 0.05 and fold change > 2). Positive logFC means higher expression in nevi. Table S13. Differential gene expression results of the comparison between metastases and radial growth phase primary melanoma (GSE12391, 0.05 and fold change > 2). Positive logFC means higher expression in metastases. Table S14. Differential gene expression results of the comparison between metastases and vertical growth phase primary melanoma (GSE12391, 0.05 and fold change > 2). Positive logFC means higher expression in metastases. Table S15. Differential gene expression results of the comparison between primary melanomas and metastases (GSE7753, 0.05 and fold change > 2). Positive logFC means higher expression in metastases. Table S16. Differential gene expression results of the comparison between primary tumors and metastases (GSE8401, 0.05 and fold change > 2). Positive logFC means higher expression in metastases. Table S17. Gene lists of differentially methylated and expressed genes. Table S18. Gene list of hypermethylated/downregulated and hypomethylated/upregulated genes. Table S19. DAVID functional annotation analysis of differentially hypermethylated and expressed genes. Table S20. DAVID functional annotation analysis of differentially hypomethylated and expressed genes. Table S21. Gene Set Enrichment Analysis of differentially hypermethylated and expressed genes. Table S22. Gene Set Enrichment Analysis of differentially hypomethylated and expressed genes. Table S23. Results for univariate analyses of conventional prognostic biomarkers in validation cohort II. Table S24. Results for univariate analyses of conventional prognostic biomarkers in v [...]

Genes (5): AKT3, EPHX3, OLIG3, OVOL1, TFAP2B
Column: 12916_2017_851_MOESM1_ESM.xls-S3-Table_S3_Conditions_for_immunohistochemical_stainings

Genes (419): ACHE, ACOT7, ACSF2, ACTR3C, ADA2, ADAMTS4, ADARB2, ADD3, ADGRB1, ADGRL4, AGAP2, AGAP3, AHCY, AHDC1, AHNAK, AHNAK2, AKAP13, ALDH2, ALOX12, ALPP, ALX3, AMDHD1, AMN, ANKMY1, ANP32A, AOPEP, APCDD1, ARHGEF26, ARL15, ATP5MC2, ATP8A2, BARHL2, BCAS3, BHLHA9, BHMT, BICRAL, BRD3, C2CD4A, CAMK2N1, CCDC8, CCDC81, CD164L2, CD248, CD6, CDK2AP1, CELSR1, CFAP100, CFAP221, CFAP45, CFTR, CHAD, CHADL, CHRD, CIDEA, CLDN10, CLDN7, CMYA5, CNGB1, CNTN1, CNTNAP5, COL11A1, COL14A1, COL1A2, COL24A1, COL26A1, COL2A1, COL9A2, CORIN, CPEB3, CRACDL, CRYGD, CRYL1, CYB5R2, CYP11A1, CYP1B1, CYP24A1, CYP26A1, CYP4X1, CYTH1, DBX1, DCDC2, DES, DIO3, DISP1, DIXDC1, DKK3, DLEU7, DLGAP1, DMRTA2, DNAAF5, DNAJC6, DNALI1, DPM2, DSE, DYNLT5, E2F8, EBF1, EBF4, ECRG4, EFNB2, EGR3, ENTPD3, EPHX3, ESR1, ESRP2, EVI5L, EVX1, EVX2, FAM174B, FAM193A, FAM3B, FAM81A, FARP1, FMO1, FOXD2, FOXG1, FOXL2, FOXL2NB, FOXN3, FOXQ1, FREM2, FRMD4A, FRZB, FSD1, GAL3ST3, GATA3, GATA4, GBX2, GCM2, GDF7, GFI1, GIPC2, GJA3, GNA12, GNG7, GNRH2, GPR135, GPR25, GRB7, GREB1L, GREM1, GRHL2, GRIA4, GRID1, GRK7, GSC, GSTO2, H3C2, H3C6, H3C8, HAAO, HFE, HIF3A, HJV, HLA-A, HLA-DPB1, HLA-G, HLCS, HLF, HLX, HOATZ, HOPX, HORMAD2, HOXA10, HOXA11, HOXA2, HOXA3, HOXA5, HOXA6, HOXA7, HOXA9, HOXB13, HOXD10, HOXD12, HPCAL4, HS3ST1, ICAM5, IDUA, IFT140, IGF2BP1, IGF2BP3, IGFBP5, IHH, INAVA, INSM1, INSRR, IQSEC3, IRX2, ITGBL1, KCNC2, KCNH3, KCNK2, KCTD1, KCTD12, KCTD2, KIF13A, KIF3C, KIFC2, KIRREL3, KISS1, KLB, KLHL14, KLHL33, KRT7, LACTB, LAMB1, LAX1, LBX1, LEP, LGR4, LHFPL4, LHX8, LIPC, LOXL1, LRCH1, LRRC61, LRRK1, LTK, LYPD1, MACROD1, MAMSTR, MAP3K5, MAPK13, MARCHF11, MARVELD1, MCF2L2, ME3, MEDAG, MEOX2, MGA, MGAT5B, MINDY1, MMP23B, MNX1, MOGAT3, MPPED2, MSI2, MSRA, MSX1, MYADM, MYL9, MYO7A, MYRIP, NAV2, NCAM2, NDUFS2, NFIA, NFIC, NKAPL, NKX2-1, NKX2-2, NKX3-2, NPPC, NPR1, NR1D2, NR2E1, NR3C1, NR5A2, NRG1, NRIP2, NRN1, NSUN7, NTN1, NTRK1, ONECUT1, OPA3, OSR1, OTP, OTUD7A, OVOL1, OXTR, P4HA3, PACRG, PAMR1, PAX5, PAX6, PCDH17, PCDH8, PCSK9, PDE4C, PDE4DIP, PDGFB, PDGFD, PDGFRA, PHACTR1, PHF21A, PHYHIP, PITX1, PLEKHG6, PON3, POU4F1, PPP1R3C, PRAC1, PRAC2, PRDM14, PRDM8, PROM1, PTGER4, PTK2B, PYDC1, RAD51B, RALYL, RAP1GAP, RAPGEF5, RARA, RARB, RARG, RASAL3, RBM20, RBM24, RGL3, RGS10, RGS14, RGS9BP, RHOD, RNF220, RNH1, RPTOR, RSPH9, RTN3, RUNX2, SACK1F, SAXO2, SBNO2, SCT, SDCCAG8, SDK2, SEC31B, SELENOW, SEMA6C, SEPTIN9, SFRP2, SGIP1, SGK1, SHOX2, SIAH3, SIGIRR, SIM2, SINHCAF, SIX3, SIX4, SIX6, SKAP1, SKI, SLC10A4, SLC13A3, SLC25A2, SLC26A5, SLC4A7, SLC7A10, SLFN12L, SLFN13, SNX31, SOCS1, SORBS1, SP5, SPAG6, SPATS1, SPEG, SPMIP5, SPOCK2, SPTBN1, SSTR4, STAC2, STBD1, STEAP4, STOML1, STX16, SYNDIG1L, SYNPO2, TACC1, TBC1D24, TBX1, TBX15, TBX4, TCAF1, TCEA3, TCF7L1, TLX1, TLX2, TLX3, TMEM171, TMEM25, TMPRSS2, TNFRSF10C, TOX, TRABD, TRABD2A, TRH, TRIM15, TRIM2, TRIM36, TRIM72, TRPM8, TRPV3, TSPYL5, TTC22, TTC7B, TUBB2B, TUBB6, UCHL1, UPK3A, VAX1, VSX1, VSX2, VWCE, WNK2, ZBTB38, ZC3H12D, ZIC4, ZMIZ1, ZMYND15, ZNF274, ZNF48, ZNF605, ZNF704, ZNF710, ZNFX1, ZPBP
Column: 12916_2017_851_MOESM1_ESM.xls-S4-Unnamed_6; 12916_2017_851_MOESM1_ESM.xls-S17-Table_S17_Gene_lists_of_differentially_methylated_and_expressed_genes

Genes (1353): ABR, ACAP3, ACHE, ACOT12, ACOT7, ACP1, ACP5, ACP7, ACSF2, ACTA1, ACTN2, ACTR3C, ADA2, ADAM19, ADAM32, ADAMTS15, ADCY1, ADCY9, ADCYAP1, ADD3, ADGRB1, ADGRL1, ADGRL4, ADIRF, ADORA3, ADRB3, AFF1, AGAP1, AGAP3, AGBL4, AGO2, AGRN, AHCY, AHDC1, AHNAK, AHNAK2, AJAP1, AK5, AKAP13, ALDH2, ALDH3A1, ALDH5A1, ALOX12, ALOX15, ALOX15B, ALOX5, ALPK3, ALX3, ALX4, AMDHD1, AMIGO2, AMIGO3, AMN, AMOTL1, ANGPT2, ANK2, ANKMY1, ANKRD30B, ANKRD9, ANKS3, ANO1, ANP32A, ANTXR2, ANXA2, ANXA9, AOPEP, AP1M2, APBA2, APBB2, APC2, APCDD1, APCDD1L, APOB, ARHGAP27, ARHGAP35, ARHGAP45, ARHGAP8, ARHGAP9, ARHGEF17, ARHGEF25, ARHGEF26, ARID1B, ARL5C, ARPC1B, ARSB, ARSG, ARSI, ASB2, ASCL2, ASPSCR1, ASXL2, ATP11A, ATP2A3, ATP5MC2, ATP6V1B1, ATP8A2, ATXN7L1, AVPR1A, AXIN2, B3GNT8, B4GALNT1, BACE1, BAHCC1, BAIAP2, BAIAP3, BANK1, BARHL1, BARHL2, BCAN, BCAR1, BDNF, BEAN1, BEND5, BEST4, BHLHA9, BHLHE22, BHMT, BHMT2, BICRAL, BLCAP, BMP2, BMP4, BMP7, BNIP3, BOC, BOLL, BRD3, BTBD19, C11orf52, C11orf87, C12orf42, C14orf39, C1QL3, C1QL4, C1QTNF4, C1orf210, C2CD4A, C2CD4B, C2CD4D, C2orf72, CABCOCO1, CACNA1D, CALB1, CALML3, CAMK2N1, CAMKK2, CAMKMT, CAMTA1, CAPN2, CASKIN1, CASZ1, CATSPER4, CBLC, CBS, CCDC163, CCDC17, CCDC184, CCDC33, CCDC61, CCDC8, CCDC81, CCM2, CCNA1, CCNO, CD14, CD164L2, CD248, CD37, CD47, CD6, CD79B, CD82, CD8A, CDC42BPB, CDC50B, CDCP1, CDH11, CDH17, CDH23, CDK6, CDKL2, CDX1, CDX2, CDYL, CELF2, CELF4, CELSR1, CFAP100, CFAP161, CFAP221, CFAP251, CFAP276, CFAP45, CFAP77, CFAP91, CFAP95, CFTR, CHAD, CHD5, CHLSN, CHMP4C, CHMP6, CHN2, CHRD, CHRM1, CHRNB1, CHRNB4, CHSY1, CIART, CIDEA, CIDEB, CILP2, CIT, CKMT2, CLDN10, CLDN11, CLDN4, CLDN5, CLDN6, CLDN7, CLDN9, CLIC3, CLIC5, CLIC6, CLMP, CLXN, CLYBL, CMSS1, CMTM1, CMTM2, CMYA5, CNGB1, CNPY1, CNTFR, CNTN1, CNTNAP5, COCH, COL11A1, COL11A2, COL14A1, COL1A2, COL24A1, COL26A1, COL2A1, COL5A2, COL9A2, COLGALT2, CORIN, CORO2B, CPA2, CPEB3, CPLX1, CPNE5, CPT2, CR1, CRACDL, CRB3, CREB3L2, CRHBP, CRHR1, CRTAC1, CRYBA2, CRYGD, CRYL1, CSGALNACT1, CSTPP1, CTBP1, CTF1, CTNNA2, CXCL5, CXCL6, CYB5R2, CYBA, CYP11A1, CYP1A1, CYP1B1, CYP26A1, CYP26B1, CYP26C1, CYP4X1, CYP7B1, CYTH1, DAB1, DAB2IP, DBX1, DCDC2, DCHS1, DCHS2, DDAH2, DDIT4L, DDN, DEGS2, DENND2B, DES, DGKA, DGKE, DGKG, DHH, DIO3, DIP2C, DISP1, DIXDC1, DLEC1, DLEU7, DLGAP1, DLX1, DLX2, DLX5, DLX6, DMGDH, DMRTA2, DNAAF5, DNAH1, DNAH14, DNAI2, DNALI1, DOC2A, DOCK2, DPM2, DPP4, DPP6, DPP9, DPYSL5, DRC11, DRD4, DSE, DSG2, DSP, DTNB, DYNLT5, DYSF, DZIP1, E2F8, EBF1, EBF4, ECE1, EFEMP1, EFNB2, EFS, EHBP1L1, EHD2, ELAPOR1, ELOVL7, EMP3, EMX2, EN1, EN2, ENG, ENTPD3, EOMES, EPAS1, EPHB1, EPHX3, EPN2, ERI3, ESAM, ESPNL, ESR1, ESRP1, ESRP2, ESRRG, ESYT3, ETS1, EVI5L, EVX1, EVX2, EXOC4, EXT1, F2RL1, FAAH, FAAP20, FAM169A, FAM174B, FAM178B, FAM181A, FAM181B, FAM193A, FAM3B, FAM43A, FAM53A, FAM53B, FAM81A, FBRSL1, FBXO21, FBXO41, FBXW10, FCGBP, FERD3L, FERMT2, FEV, FEZ1, FEZF2, FGF10, FGF18, FGF20, FGF8, FGFR2, FHIP1A, FIBIN, FILIP1L, FKBP4, FLI1, FLRT2, FLT1, FLT4, FMNL1, FMO1, FNDC1, FOXB1, FOXD2, FOXD4L1, FOXE1, FOXF2, FOXG1, FOXH1, FOXI1, FOXI3, FOXL2, FOXL2NB, FOXQ1, FRAS1, FRAT1, FRMD4A, FRZB, FST, FSTL1, FXYD1, FYN, FZD1, FZD10, FZD5, GAA, GABRA4, GABRA5, GABRB1, GAL3ST3, GALNT16, GALNT3, GALNT6, GAREM2, GATA3, GATA4, GATA6, GBX2, GCK, GCM2, GDF7, GFI1, GFRA2, GIPC2, GJA1, GJA3, GJB2, GJC2, GJD4, GLB1L3, GLDC, GMDS, GMIP, GNA11, GNA12, GNA14, GNAO1, GNG4, GNG7, GNMT, GNRH2, GP5, GPR135, GPR146, GPR160, GPR25, GPR75, GPSM2, GRAMD2A, GRAMD4, GRB7, GREB1L, GREM1, GRHL2, GRIA4, GRID1, GRIN1, GRIN2C, GRIN2D, GRK7, GRM1, GRM4, GSC, GSC2, GSN, GSTM1, GSTM5, GSTO2, GUCY1A1, H2AJ, H2BC9, H3C11, H3C2, H3C6, H3C7, H3C8, H4C13, H4C6, HAAO, HAND2, HAPLN3, HCK, HCN2, HCN4, HDAC4, HES3, HES5, HEYL, HFE, HHEX, HHIP, HHIPL1, HIF3A, HJV, HLA-A, HLA-DOA, HLA-E, HLA-G, HLCS, HLF, HLX, HMX2, HNF1B, HOATZ, HOPX, HORMAD2, HOXA10, HOXA11, HOXA13, HOXA2, HOXA3, HOXA4, HOXA5, HOXA6, HOXA7, HOXA9, HOXB13, HOXB3, HOXB5, HOXB8, HOXB9, HOXC10, HOXC11, HOXC12, HOXC13, HOXC4, HOXC5, HOXC6, HOXD1, HOXD10, HOXD11, HOXD12, HOXD13, HOXD3, HOXD8, HOXD9, HPCAL4, HPSE2, HS3ST1, HS3ST3B1, HSPB6, HSPB9, HSPG2, HTR7, HUNK, ICAM5, ID1, ID3, IDUA, IFNLR1, IFT140, IGF2BP1, IGF2BP2, IGF2BP3, IGFBP1, IGFBP5, IHH, IKZF4, IL36R, INHBA, INPP5A, INSM1, INSRR, INTS1, IQSEC3, IRF5, IRS1, IRX2, IRX5, ISL2, ISLR2, ITGA2B, ITGAL, ITGAM, ITGB4, ITGBL1, ITPKA, JPH4, JSRP1, JUP, KAT2A, KCNA4, KCNAB2, KCNAB3, KCNC2, KCNH3, KCNIP4, KCNJ3, KCNJ8, KCNJ9, KCNK2, KCNQ4, KCNS1, KCNS2, KCNS3, KCP, KCTD1, KCTD12, KCTD14, KCTD15, KCTD2, KDM2B, KDM4B, KIF12, KIF26B, KIF3C, KIF5C, KIFC2, KISS1, KLB, KLF11, KLHDC7B, KLHL1, KLHL14, KLHL3, KLHL33, KLHL35, KLK13, KNDC1, KREMEN1, KRI1, KRT222, KRT27, KRT3, KRT7, KSR2, L1TD1, LACTB, LAMA3, LAMC2, LBX1, LCAT, LDB1, LDHAL6A, LDLRAD2, LDLRAD4, LEFTY2, LEP, LGR4, LHFPL4, LHPP, LHX1, LHX2, LHX6, LHX8, LHX9, LIMD2, LIME1, LINGO3, LIPC, LMNTD1, LMX1B, LOX, LOXL1, LRAT, LRBA, LRFN1, LRP1, LRP5, LRRC1, LRRC14, LRRC24, LRRC61, LRRK1, LTB4R, LTB4R2, LTBP2, LTBP3, LTBP4, LTC4S, LTK, LUZP1, LVRN, LY75, LYL1, LYN, LYNX1, LYPD1, LYSMD4, M1AP, MAB21L2, MACF1, MACROD1, MACROH2A1, MAL, MAL2, MALL, MAML2, MAML3, MAP3K11, MAP3K12, MAP3K9, MAP4K1, MAPK13, MAPK8IP3, MAPKAP1, MAPT, MARCHF10, MARCHF3, MBP, MCF2L2, MCOLN2, MCPH1, MDGA1, ME3, MECOM, MEGF11, MEIS2, MEOX2, MERTK, MEST, METRNL, MFSD1, MGA, MGARP, MGAT5B, MLNR, MMACHC, MMD2, MMEL1, MMP23B, MNX1, MOGAT3, MOV10L1, MPPED2, MPZ, MPZL2, MRGPRF, MRM3, MRPL36, MSX1, MTARC1, MTCL3, MTSS1, MUC5B, MYADM, MYBPC1, MYH14, MYH7B, MYH9, MYO10, MYO7A, MYORG, MYRIP, N4BP2L1, NAALADL1, NAGS, NAV1, NAV2, NBEA, NCAM2, NCMAP, NCOR2, NDRG4, NDUFS6, NECAB2, NEDD4L, NEFM, NELFA, NET1, NFATC2, NFIX, NID2, NINJ2, NKAIN3, NKAPL, NKX2-1, NKX2-2, NKX2-3, NKX2-4, NKX2-5, NKX2-8, NKX3-2, NKX6-1, NLGN1, NMNAT3, NMU, NNAT, NPM2, NPNT, NPPC, NPR1, NR1D2, NR1I2, NR2E1, NR5A1, NR5A2, NRG1, NRG2, NRIP2, NRIP3, NRN1, NRXN1, NSD1, NSMF, NSUN7, NTN1, NTN4, NTNG1, NTRK1, NTRK2, NUAK1, NXPH1, NYAP1, NYNRIN, OBSCN, OCA2, OCLN, ODAD3, OLIG1, OLIG3, ONECUT1, ONECUT2, OPA3, OPLAH, OSBPL3, OSBPL5, OSR1, OSR2, OTP, OTX1, OTX2, OVOL1, OXTR, P2RY6, P4HA3, PACRG, PACS2, PACSIN1, PALLD, PALM, PALM2AKAP2, PAMR1, PAQR9, PARD3, PARP15, PAX2, PAX3, PAX5, PAX6, PAX9, PBX4, PCDH10, PCDH17, PCDH8, PCDHGA1, PCDHGA10, PCDHGA11, PCDHGA12, PCDHGA2, PCDHGA3, PCDHGA4, PCDHGA5, PCDHGA6, PCDHGA7, PCDHGA8, PCDHGA9, PCDHGB1, PCDHGB2, PCDHGB3, PCDHGB4, PCDHGB5, PCDHGB6, PCDHGB7, PCDHGC3, PCDHGC4, PCSK9, PDE11A, PDE4B, PDE4C, PDE4D, PDE4DIP, PDE6B, PDGFA, PDGFRA, PDX1, PEBP4, PEMT, PERM1, PEX5L, PFN3, PHACTR1, PHACTR2, PHF21A, PHOX2A, PHYHIP, PIK3R2, PITX1, PITX2, PKD2L1, PKLR, PKNOX2, PLBD1, PLD5, PLEKHA7, PLEKHG3, PLEKHG6, PLPP4, PLPPR2, PLPPR5, PLXNB2, PM20D1, PNMA2, PNMA8B, PNPLA6, PODN, POLR1D, PON1, PON3, POU2AF1, POU2F2, PPARG, PPFIA3, PPFIA4, PPM1L, PPP1R12B, PPP1R12C, PPP1R13L, PPP1R3C, PRAC1, PRAC2, PRDM13, PRDM14, PRDM16, PRDM8, PRKAG2, PRKCZ, PROCR, PROK2, PROM1, PROSER2, PROSER3, PRPH, PRR15, PRR18, PRR5-ARHGAP8, PRRT1, PRRX1, PRSS27, PRSS36, PRSS8, PRXL2B, PSKH2, PTCH1, PTDSS2, PTGDR, PTGER4, PTH2R, PTHLH, PTK2B, PTN, PTPRG, PTPRS, PTPRU, PVR, PWWP2B, PYDC1, PYY, QTGAL, RAB31, RAB40C, RAD51B, RADIL, RAI1, RAP1GAP, RAPGEF4, RAPGEF5, RARA, RASA3, RASAL1, RASGEF1C, RASGRF1, RASSF10, RBM19, RBM20, RBM24, RBM33, RBM47, RBP1, RD3, REC8, RERG, RFTN1, RFX8, RGCC, RGL3, RGMA, RGS10, RGS14, RGS20, RGS3, RGS4, RGS9, RGS9BP, RHOU, RIMS3, RIMS4, RIPK3, RIPPLY3, RNF121, RNF123, RNF207, RNF220, RNF39, RNF43, RNH1, RORA, RPTOR, RSPH10B, RSPH10B2, RSPO2, RSPO3, RTKN, RTN1, RTN3, RTN4RL1, RUNX1, RUNX2, RUNX3, RUSC1, S1PR1, SACK1F, SALL4, SAMD14, SARM1, SATB2, SAXO2, SBNO2, SCD5, SCRT2, SCT, SDCCAG8, SDK1, SEC14L1, SELENOW, SEMA6C, SEPTIN9, SEZ6L2, SFMBT2, SFN, SFRP2, SGIP1, SGK1, SGPP2, SH2B2, SH2D3A, SH2D4A, SH3D19, SH3PXD2A, SH3YL1, SHANK3, SHCBP1L, SHISA6, SHOX2, SIAH3, SIDT1, SIK1, SIM1, SIM2, SIPA1, SIRPA, SIX1, SIX2, SIX3, SIX4, SIX6, SKAP1, SKI, SKOR1, SLC10A4, SLC11A1, SLC12A4, SLC13A3, SLC15A3, SLC16A11, SLC16A13, SLC17A8, SLC23A1, SLC25A13, SLC25A2, SLC26A4, SLC26A5, SLC2A2, SLC2A5, SLC30A2, SLC35D3, SLC38A1, SLC38A2, SLC49A3, SLC4A7, SLC6A6, SLC6A9, SLC7A10, SLC9A3, SLC9D1, SLCO5A1, SLFN12L, SLFN13, SLIT1, SLITRK5, SLX9, SMAD6, SMAD7, SMIM43, SMPD3, SNED1, SNORC, SNX18, SNX31, SOCS1, SOCS2, SORBS2, SOSTDC1, SOX2, SOX30, SP9, SPAG16, SPAG6, SPATA18, SPATA32, SPATS1, SPECC1L, SPEG, SPMIP8, SPOCK2, SPOCK3, SPRED2, SPRED3, SPSB1, SPSB4, SPTBN1, SPTBN2, SPTSSB, SRGAP3, SRRM4, ST18, ST6GALNAC5, ST8SIA4, STAC2, STAT4, STEAP4, STMN2, STOML1, STX16, SULF1, SUN1, SV2C, SYCN, SYN2, SYNDIG1L, SYNGR3, SYNJ2, SYNPO2, SYT6, SYTL3, TACC1, TACC2, TACSTD2, TAGLN, TAGLN3, TAL1, TBC1D1, TBC1D24, TBCD, TBPL2, TBR1, TBX1, TBX15, TBX20, TBX4, TBX5, TBXT, TCAF1, TCEA3, TCF7L1, TDRD5, TESK2, TFAP2A, TFAP2B, TFAP2C, THBS1, THBS2, THRB, TIAM1, TIGD3, TIMP4, TLL2, TLX1, TLX2, TLX3, TMC1, TMC2, TMC4, TMEM125, TMEM175, TMEM178A, TMEM216, TMEM245, TMEM25, TMEM26, TMEM37, TMOD1, TMPRSS12, TMPRSS2, TMTC1, TNFRSF10C, TNFRSF10D, TNFSF12, TNFSF12-TNFSF13, TNFSF13, TNFSF9, TNK1, TNNC2, TNS3, TOLLIP, TOR4A, TOX, TOX2, TP53AIP1, TP73, TRABD, TRABD2A, TRAF7, TRAK1, TRH, TRIM15, TRIM2, TRIM31, TRIM36, TRIM59, TRIM71, TRIM72, TRIO, TRPM4, TRPM8, TRPV3, TSPAN4, TSPYL5, TSSK6, TSTD1, TTBK1, TTC22, TTC7B, TUBA4A, TUBA4B, TUBB2B, TULP1, TVP23A, TWIST1, TWIST2, TXNRD1, UCHL1, UCN, UCP1, UFSP1, UGT8, ULBP1, ULBP2, UNC5B, UNKL, UPK3A, URAD, USP35, VAV2, VAX1, VENTX, VEPH1, VPS26C, VSIG2, VSIG8, VWA2, VWCE, VWF, WDFY2, WDR64, WFDC2, WIPF3, WNK2, WNK4, WNT3, WT1, WWC2, XKR6, XRCC3, YBEY, YJEFN3, YPEL3, YPEL4, YWHAQ, ZBTB38, ZBTB44, ZC3H12D, ZC3H3, ZEB2, ZFP42, ZFP64, ZFYVE21, ZHX2, ZIC1, ZIC4, ZKSCAN7, ZMIZ1, ZMYND15, ZNF154, ZNF233, ZNF274, ZNF283, ZNF3, ZNF334, ZNF358, ZNF414, ZNF490, ZNF518B, ZNF541, ZNF605, ZNF648, ZNF670, ZNF706, ZNF710, ZNF750, ZNF814, ZNFX1, ZPBP, ZSCAN1, ZSCAN12, ZSCAN18, ZYG11A
Column: 12916_2017_851_MOESM1_ESM.xls-S5-Unnamed_6; 12916_2017_851_MOESM1_ESM.xls-S17-Unnamed_3

Genes (115): AJAP1, ANK2, ARPC1B, B4GALNT1, BMP4, C2CD4A, CCDC81, CDYL, CFAP161, CHLSN, CLDN10, CLDN7, CMSS1, COL14A1, COL2A1, CXCL5, DGKE, DHH, DPP4, DYSF, EBF1, EFEMP1, EN2, EOMES, EPAS1, EPHX3, ESRRG, EVX2, FERD3L, FILIP1L, FOXG1, FRMD4A, GALNT3, GJA1, GJB2, GNAO1, GRK7, GSTM1, GSTO2, H3C11, H4C13, HES5, HOXA9, HOXB5, HOXC10, HOXC11, HOXC13, HOXC4, HOXC5, HOXC6, HOXD11, HOXD13, HPCAL4, HSPB9, INSRR, KAT2A, KCP, KLHL35, KRT27, LTBP3, LYN, MEOX2, MPZ, MPZL2, NKX2-4, NMU, NR1I2, NRN1, NTRK1, PARP15, PDE7B, PIK3R2, PRAC1, PRAC2, PRR15, PRRX1, PTGER4, QTGAL, RADIL, RASSF10, RBP1, RFTN1, RGMA, RGS20, RHOU, RTN4RL1, RUNX1, SDCCAG8, SDK1, SFRP2, SHOX2, SIX6, SLC26A4, SLC2A2, SLC9A3, SNED1, SRGAP3, STX16, TBX15, TBX4, TFAP2B, THRB, TMEM216, TNFSF10, TRABD2A, TRH, TRPM8, TWIST1, VAX1, VPS26C, WIPF3, WNK4, ZFP64, ZIC1, ZNF154
Column: 12916_2017_851_MOESM1_ESM.xls-S6-Unnamed_6; 12916_2017_851_MOESM1_ESM.xls-S17-Unnamed_6

Genes (51): AKR1C3, ANO10, APBB1IP, ASIC2, CACNA1H, CALN1, CAMK1D, CAMTA1, CCL24, CCR7, CHRNA4, CSMD1, DCC, DEGS2, DNAJA3, DPP6, EEF1A2, FAM90A14, GABRD, GCSAML, GIMAP7, JAKMIP1, KCNT1, KLHDC7A, LMO2, MAD1L1, MBP, MTUS2, MYT1L, NLRP3, NMNAT3, NRXN3, OCA2, PIGB, POM121L12, PPP2R2C, PRDM16, PRKAR1B, PTPRN2, SDK1, SHANK2, SHISA9, SNTG2, SORCS2, ST6GALNAC3, SYT3, TNRC18, VOPP1, XKR4, ZFAT, ZNF735
Column: 12916_2017_851_MOESM1_ESM.xls-S7-Unnamed_6; 12916_2017_851_MOESM1_ESM.xls-S17-Unnamed_1

Genes (1395): A2M, AADACL3, AAR2, ABCA10, ABCB1, ABHD2, ABL2, ABLIM2, ABT1, ABTB3, ACOT7, ACSF3, ACSL1, ACSM4, ACTL8, ACTL9, ACTRT2, ADAM10, ADAM18, ADAM2, ADAM21, ADAM29, ADAM32, ADAM7, ADAMTS10, ADAMTS12, ADAMTS15, ADAMTS17, ADAMTS18, ADAMTS2, ADAP1, ADARB2, ADCK5, ADCY8, ADCYAP1R1, ADGRA1, ADGRD1, ADGRE3, ADH1C, AEN, AFAP1, AGBL1, AGBL4, AHCYL2, AHRR, AJAP1, AKAP13, AKR1C3, AKT3, ALB, ALKAL1, ALOX5, AMPH, AMZ1, ANAPC2, ANK1, ANKFN1, ANKH, ANKRD11, ANKRD24, ANKRD30A, ANKRD34C, ANKRD6, ANO2, ANO9, ANP32D, ANXA2R, AOAH, AP3B2, APBB1IP, APCS, APIP, APLP2, APOB, APOBEC1, APOBEC3A, APOL1, APOL3, APOL5, ARF1, ARFRP1, ARHGAP24, ARHGAP25, ARHGAP44, ARMH1, ASB18, ASIC2, ASIC4, ASTN1, ASTN2, ATCAY, ATG14, ATP13A5, ATP6V1G2, ATP8B4, ATPAF2, ATPSCKMT, ATXN1, AURKAIP1, AXDND1, B3GALT5, B3GNT3, B4GALNT3, BACH2, BAGE, BAGE3, BAGE4, BAGE5, BARX2, BCAS3, BCL11B, BCL2, BDKRB2, BEND4, BEND7, BMP3, BPIFA1, BPIFB6, BRF2, BRINP2, BST2, BTNL8, BUB1, C10orf71, C14orf180, C16orf78, C16orf82, C19orf18, C1QB, C1QTNF7, C1orf94, C3AR1, C3orf52, C4orf50, C6, C6orf118, C8B, C8orf34, CA1, CA10, CABP5, CACNA1A, CACNA1B, CACNA1C, CACNA1E, CACNA1H, CACNA2D3, CACNA2D4, CACNG3, CACNG5, CACNG6, CACNG8, CADM2, CALB2, CALCR, CALD1, CALN1, CAMK1D, CAMSAP3, CAMTA1, CAPN13, CAPN14, CAPZA3, CARD11, CASP14, CASP8, CASR, CATSPERE, CBLN4, CCDC12, CCDC3, CCDC57, CCDC85A, CCL24, CCL26, CCR1, CCSER1, CCT5, CCT8L2, CD109, CD163, CD163L1, CD164, CD177, CD1A, CD1C, CD1E, CD28, CD300E, CD300LB, CD300LD, CD300LF, CD33, CD36, CD58, CD5L, CD6, CD86, CDC14C, CDC42, CDH13, CDH15, CDH20, CDH22, CDH23, CDH4, CDH8, CDR2, CDYL2, CEACAM21, CEACAM3, CEACAM4, CEACAM5, CEACAM7, CELF4, CELF5, CEP135, CES1, CFAP107, CFAP299, CFAP43, CFAP54, CFAP74, CFDP1, CHODL, CHP2, CHRM2, CHRM3, CHRNA4, CHST11, CHST15, CHST4, CHST8, CIITA, CILK1, CIMIP1, CLC, CLEC14A, CLEC3A, CLEC4C, CLEC4D, CLEC4E, CLEC4M, CLEC5A, CLIC1, CLK2, CLVS1, CNDP2, CNGA3, CNP, CNR1, CNTNAP2, COASY, COL20A1, COL23A1, COL4A2, COL5A1, COLEC10, COMT, COPS5, CORIN, COX8C, CPA2, CPA6, CPAMD8, CPED1, CPLX2, CPVL, CPZ, CRCT1, CREB5, CREG2, CRHR2, CRISP1, CRISP2, CRISP3, CRYBB2, CSMD1, CSMD2, CSNK1D, CSPP1, CSRP3, CST7, CST9L, CSTPP1, CTAGE1, CTHRC1, CTLA4, CTNND2, CUEDC1, CUL7, CXCR1, CYP11B1, CYP11B2, CYP2C9, CYP4A11, CYP4B1, CYP4F2, CYP4F8, CYRIA, CYSTM1, CYTH3, CYYR1, DAB1, DACH1, DAP3, DAZAP2, DBH, DCC, DCTN2, DDC, DDX56, DEFA1, DEFA1B, DEFA4, DEFA5, DEFA6, DEFB1, DEFB104A, DEFB104B, DEFB105A, DEFB105B, DEFB106A, DEFB106B, DEFB107A, DEFB107B, DEFB115, DEFB116, DEFB118, DEFB119, DEFB121, DEFB123, DEFB131A, DHRS7C, DIRAS2, DISP3, DKK2, DLG2, DLGAP2, DLGAP3, DMBT1, DNAH11, DNAH5, DNAH7, DNAH9, DNAJA3, DNER, DNM3, DOK6, DOK7, DPP10, DPP6, DPPA3, DPRX, DPYD, DRC5, DRC9, DRD3, DSCAM, DSG1, DTNB, DUSP4, DUXA, DYNAP, DYSF, E2F6, E2F7, EARS2, EBF2, EBF3, EEF1A2, EEIG1, EFNA2, EFNA5, EFNB2, EIF2AK1, ELANE, ELFN1, ELMO1, ELSPBP1, EML1, ENO1, EPB41L1, EPB41L5, EPHA1, EPHA8, EPHB6, EPPIN, ERC2, ERG, ERN2, ETV1, EVI2A, F13B, F7, FADD, FAH, FAM170B, FAM178B, FAM181A, FAM193A, FAM90A1, FAM90A10, FAM90A14, FAM90A7, FARP2, FASTKD4, FBN3, FBRSL1, FBXL7, FBXW8, FCN1, FCRL1, FCRL3, FCRL5, FCRLA, FER1L6, FGD5, FGF6, FGFR3, FIGN, FKBP1A, FKBP2, FLI1, FLT4, FMN2, FMNL3, FOXP1, FPR1, FPR2, FPR3, FRMD1, FSD1, FTL, GABRB3, GABRD, GABRG1, GALNT17, GALNT9, GALP, GAS7, GCSAML, GDF10, GDF15, GDF2, GHR, GIMAP1, GIMAP4, GIMAP5, GIMAP6, GIMAP7, GIMAP8, GIP, GIPC1, GJB5, GK2, GLB1L3, GLRX, GLT6D1, GLYATL1, GMFG, GOLIM4, GP2, GP6, GPC5, GPR107, GPR139, GPR161, GPR162, GPR78, GPR84, GPRC5A, GPX5, GPX6, GREB1, GREB1L, GRHL2, GRIN2A, GRIN3A, GRIN3B, GRM3, GRM4, GRM6, GRM7, GRM8, GRXCR1, GSTA5, GYPC, HAVCR2, HDAC4, HECW1, HK1, HK2, HLA-DOA, HLA-DPB1, HLA-DQA2, HLA-DQB2, HLA-DRA, HLA-E, HMGB4, HMGCLL1, HNRNPA3, HNRNPC, HNRNPCL1, HOOK2, HOXA3, HS3ST2, HS3ST3B1, HS3ST4, HS6ST3, HTR1E, HTR3A, HTR4, HTR5A, HYDIN, IDO2, IFFO1, IGF2BP2, IGFLR1, IGLON5, IGSF21, IKZF1, IL17RE, IL21R, IL36B, IL36G, IL38, IMMP2L, INPP4B, INPP5B, INTS1, IQCF2, IRF8, IRX4, ITPR2, IVL, IZUMO2, JAKMIP1, JARID2, JAZF1, JPH3, KCNA1, KCNA6, KCNAB2, KCNB1, KCNB2, KCND2, KCND3, KCNIP4, KCNJ15, KCNJ6, KCNK1, KCNK13, KCNK16, KCNK17, KCNK5, KCNK9, KCNMA1, KCNQ1, KCNQ2, KCNQ3, KCNT1, KDM4B, KEL, KIAA1217, KIAA1549L, KIF26A, KIF2B, KIR2DL1, KIR2DL3, KIR2DL4, KIR2DS4, KIR3DL1, KIR3DL2, KIR3DL3, KLHDC7A, KLK12, KLK2, KLK7, KNDC1, KPRP, KRT1, KRT85, KRTAP10-1, KRTAP10-10, KRTAP10-11, KRTAP10-4, KRTAP10-5, KRTAP10-8, KRTAP12-1, KRTAP12-4, KRTAP5-4, KRTAP5-9, KRTAP7-1, KRTAP9-2, KSR2, LAIR1, LAIR2, LAMA3, LAMC1, LBX2, LCE1A, LCE1C, LCE3A, LCE3D, LCE3E, LCE6A, LCP2, LDB2, LDHD, LELP1, LEPROTL1, LETM1, LGALS14, LHFPL3, LHFPL4, LHFPL7, LILRA1, LILRA2, LILRA4, LILRB1, LILRB2, LILRB4, LMAN2L, LMO2, LMTK3, LMX1A, LNX1, LONP2, LOXHD1, LPP, LRCH4, LRRC18, LRRC3, LRRC3B, LRRC4B, LRRC4C, LRTM1, LRTM2, LSP1, LUC7L3, LY86, LY96, LYLDT1, LYPLA2, LYRM4, LYZ, MAD1L1, MAGI1, MAML2, MAP3K5, MAP4K4, MARCHF1, MARCO, MAS1L, MASP1, MAT2A, MB21D2, MBD3L1, MBP, MCEMP1, MCF2L, MCM5, ME3, MECOM, MED1, MEFV, MEGF6, MELTF, MFAP2, MGAM, MGAT1, MGMT, MINDY1, MKX, MLC1, MLXIP, MMADHC, MMD2, MMP26, MOB3A, MPP7, MPPED1, MR1, MRGPRX1, MRPL11, MRPL2, MS4A13, MSR1, MTFMT, MTUS2, MUC12, MUC16, MUC2, MUC5B, MUC6, MUCL1, MYH13, MYO18B, MYO1B, MYO1F, MYO9B, MYOCD, MYOM2, MYT1L, MZF1, NAA11, NALF1, NAT1, NAV2, NCEH1, NCKAP5, NCOR2, NDN, NDRG4, NEBL, NEFM, NELL1, NETO1, NEUROD4, NEUROD6, NF1, NFE2L3, NFKBIL1, NGF, NKAIN3, NLRP10, NLRP11, NLRP12, NLRP13, NLRP2, NLRP3, NLRP4, NLRP5, NLRP7, NLRP8, NLRP9, NME8, NMNAT2, NMNAT3, NMS, NMUR2, NOP56, NOS1, NPAP1, NPHS1, NPR3, NPSR1, NPTX2, NPY1R, NPY5R, NRG1, NRG2, NRP2, NRXN1, NRXN3, NSL1, NTF3, NTM, NTRK3, NUDT13, NUDT17, NWD2, NXPE2, NYAP2, OBP2A, OBP2B, ODAD2, OPCML, OPRK1, OR10A3, OR10A6, OR10G2, OR10G4, OR10G9, OR10H1, OR10H2, OR10H5, OR10J1, OR10K1, OR10Q1, OR10R2, OR12D2, OR13C3, OR14A16, OR14C36, OR14J1, OR1A1, OR1A2, OR1B1, OR1C1, OR1D2, OR1D4, OR1D5, OR1G1, OR1I1, OR1L3, OR1M1, OR2A12, OR2A2, OR2C1, OR2C3, OR2F1, OR2G2, OR2G3, OR2G6, OR2J2, OR2J3, OR2M2, OR2M7, OR2W1, OR2Y1, OR2Z1, OR3A1, OR3A2, OR4A47, OR4D5, OR4E2, OR51A7, OR51B2, OR51D1, OR51E1, OR51F1, OR51G1, OR51V1, OR52A1, OR52B4, OR52I2, OR52K1, OR52K2, OR52R1, OR56A3, OR5B12, OR5B2, OR5H15, OR5H2, OR5H6, OR5P3, OR6B1, OR6B2, OR6F1, OR6M1, OR6Q1, OR6T1, OR6V1, OR6X1, OR7C2, OR7D2, OR7D4, OR7G1, OR7G2, OR7G3, OR8B12, OR8B4, OR8B8, OR8D1, OR8S1, OR9A2, OR9A4, OR9I1, OR9Q1, OR9Q2, OS9, OTUD7B, OTX2, P4HB, PACC1, PACSIN2, PAK2, PAK5, PALM2AKAP2, PAOX, PAPPA, PAPPA2, PARP1, PARP14, PARP4, PARVG, PAX4, PAX7, PAX8, PBX1, PCDHA1, PCDHA10, PCDHA11, PCDHA12, PCDHA13, PCDHA2, PCDHA3, PCDHA4, PCDHA5, PCDHA6, PCDHA7, PCDHA8, PCDHA9, PCDHAC1, PCDHAC2, PCED1B, PCK1, PCLO, PCNX2, PCP4, PCSK4, PCSK5, PDCD6, PDE1C, PDE6B, PDZD2, PEG3, PGK2, PGLYRP3, PGLYRP4, PGR, PHACTR1, PHF21B, PHLDB2, PHTF2, PID1, PIGB, PIK3C2G, PIP, PITPNC1, PKIB, PKP2, PLAGL1, PLCXD2, PLCZ1, PLD1, PLD5, PLEC, PLK5, PLOD3, PLXNA2, PLXNA4, PMEPA1, PNPLA7, POC5, POM121L12, POMT2, POTED, POTEE, POTEF, POTEM, POU6F2, PPARG, PPDPFL, PPP1R17, PPP1R35, PPP2R2C, PPP3R2, PRAME, PRAMEF1, PRAMEF11, PRAMEF12, PRAMEF20, PRAMEF4, PRDM16, PRDM9, PREX2, PRKAG2, PRKAR1B, PRKCA, PRKCB, PRKCE, PRKCQ, PRKD1, PRMT8, PROKR2, PRR4, PRRC2C, PRSS1, PRSS35, PRSS37, PRSS38, PRSS55, PRSS58, PRTN3, PSAPL1, PSG11, PSG2, PSG6, PSG8, PSMD2, PSMD6, PSMF1, PSMG3, PTDSS2, PTPRA, PTPRC, PTPRE, PTPRJ, PTPRN, PTPRN2, PTPRT, PXDN, PXDNL, PYGB, R3HCC1, RAB27B, RAB37, RAB3IP, RAB5IF, RAB7A, RADIL, RAMP1, RAP1GAP2, RAPGEF1, RASA3, RASGEF1C, RASGRF1, RBBP8NL, RBFOX1, RBFOX3, RBMS3, RBP3, RCC1, RCVRN, REC114, RERE, RERGL, RETNLB, RFPL4A, RGS6, RGS7, RGSL1, RHOT1, RIMBP2, RINT1, RNF149, RNF39, RNFT2, ROBO1, RORA, RP1, RP1L1, RPF1, RPH3AL, RPL4, RPS15, RPS2, RPS6KA2, RPS8, RTL1, RUFY4, RUNDC3B, RUNX1, RUNX1T1, RUNX2, RUVBL1, RXRB, RYR1, RYR2, S100A1, S100A12, S100A13, S100A8, SACK1B, SALL1, SAMD12, SCCPDH, SCGB2B2, SCN10A, SCN4A, SCN5A, SCNN1G, SCP2D1, SCRT2, SCTR, SDHA, SDK1, SDK2, SDR16C5, SECTM1, SEMA3B, SEPHS2, SERPINB11, SERPINB13, SERPINB3, SERPINB7, SERPINE2, SERTM1, SFSWAP, SGCZ, SH3BP2, SH3BP5, SH3TC1, SHANK2, SHISA6, SHISA9, SHISAL1, SHTN1, SIGLEC11, SIGLEC12, SIGLEC14, SIGLEC16, SIGLEC5, SIGLEC6, SIK3, SIRPB1, SIRPB2, SIRPD, SIRPG, SIRT6, SLA, SLC12A5, SLC13A5, SLC16A14, SLC1A6, SLC20A1, SLC22A10, SLC22A2, SLC24A3, SLC25A13, SLC26A4, SLC29A4, SLC2A9, SLC33A1, SLC35C1, SLC35F3, SLC35F4, SLC38A1, SLC38A10, SLC39A11, SLC39A7, SLC5A7, SLC67A1, SLC6A1, SLC6A11, SLC6A18, SLC6A19, SLC6A3, SLC7A13, SLC8A3, SLC9A2, SLCO6A1, SLIT1, SMAGP, SMOC1, SMOC2, SMYD3, SNAP25, SNTG2, SOFU1, SORCS2, SORCS3, SPACA7, SPAG11A, SPAG11B, SPATA16, SPATA19, SPATS1, SPEG, SPHKAP, SPNS3, SPRED2, SPRR1A, SPRR1B, SPRR2A, SPRR2B, SPRR2D, SPRR2E, SPRR2F, SPRR2G, SPRR3, SPRR4, SQSTM1, SRD5A2, SRGAP2, SRRM1, SRRM4, SRSF5, SRSF7, SSNA1, ST18, ST6GAL2, ST6GALNAC2, ST6GALNAC3, ST7, ST8SIA3, STARD13, STARD3NL, STIM1, STK10, STK31, SUGCT, SULT2A1, SUN5, SWSAP1, SYN2, SYNDIG1, SYT16, SYT17, SYT3, SYT4, SYTL3, TACC2, TAF1D, TAFA1, TAFA4, TAGAP, TARM1, TAS1R2, TAS2R38, TAS2R39, TAS2R41, TAS2R60, TATDN3, TBC1D1, TBC1D14, TBC1D31, TBC1D32, TBC1D7, TBXAS1, TCERG1L, TCL1B, TENM2, TENM4, TERT, TESPA1, TEX101, TEX2, TEX29, TFAP2D, TG, TGFBR2, TGM5, THADA, THBS4, THSD7B, TIGIT, TIMP4, TINAG, TJP3, TKTL2, TLL1, TLR1, TLR4, TLR6, TM2D3, TM4SF19, TM9SF4, TMA16, TMC5, TMCO5A, TMEM132B, TMEM132C, TMEM132D, TMEM140, TMEM141, TMEM169, TMEM177, TMEM184A, TMEM200A, TMEM229B, TMEM230, TMEM233, TMEM243, TMEM273, TMEM39A, TMEM44, TMEM79, TNFRSF8, TNFSF14, TNFSF8, TNR, TNRC18, TNS3, TOP2B, TOR4A, TOX, TOX2, TP63, TPH2, TPK1, TPO, TPTE2, TRABD2A, TRANK1, TRHR, TRIM31, TRIM42, TRIM55, TRIM73, TRIM74, TRPC7, TRPV2, TRPV5, TRPV6, TRRAP, TSHB, TSHZ2, TSNARE1, TSPEAR, TTC3, TTC39B, TTLL4, TUBA1C, TUBA3C, TXNRD2, TYW5, UBAC2, UBE2QL1, UBE3C, UBFD1, UBXN11, UGT1A10, UGT1A3, UGT1A4, UGT1A5, UGT1A6, UGT1A7, UGT1A8, UGT1A9, UNC13A, UNC5A, UNC5D, UNC79, UPP1, URB1, USP29, UTP23, VAT1L, VHL, VIPR2, VN1R2, VN1R4, VN1R5, VOPP1, VPREB1, VPS13D, VSTM1, VSTM2A, VWA3B, VWC2, VWC2L, WDFY2, WDFY4, WDR46, WDR81, WFDC10B, WFDC11, WFDC13, WHAMM, WIPF1, WNT3A, WNT7A, WSCD1, WSCD2, XKR4, XRN1, YY1AP1, ZBP1, ZBTB16, ZBTB46, ZBTB9, ZC3HC1, ZDHHC11, ZFP2, ZFPM2, ZFR2, ZIM2, ZIM3, ZMAT4, ZNF148, ZNF212, ZNF229, ZNF257, ZNF365, ZNF385D, ZNF394, ZNF423, ZNF454, ZNF479, ZNF534, ZNF599, ZNF608, ZNF610, ZNF667, ZNF677, ZNF679, ZNF697, ZNF716, ZNF732, ZNF735, ZNF787, ZNF793, ZNF831, ZNF835, ZNF90, ZNF98, ZNHIT1, ZP1, ZSCAN1, ZSCAN18, ZSCAN23
Column: 12916_2017_851_MOESM1_ESM.xls-S8-Unnamed_6; 12916_2017_851_MOESM1_ESM.xls-S17-Unnamed_4

Paper: PMC5458482 (part 1 of 7)
